Paper: PMC7840149
Source: Rummagene, which extracts columns of genes from supplementary tables. Genes are given as human symbols even where the study used another organism, and not in the table's order.

Column: v1.xml-Table_I-GCF_Mediatorsa
Genes (10): CCL2, CCL3, CCL4, CCL5, CXCL5, IL10, IL17A, IL4, IL5, IL6
